Paper: PMC5987482 (part 8 of 15)
Source: Rummagene, which extracts columns of genes from supplementary tables. Genes are given as human symbols even where the study used another organism, and not in the table's order.

Column: 12864_2018_4810_MOESM5_ESM.xlsx-Iso3_Up_Down-Unnamed_55
Genes (1068): TMEM236, ST8SIA5, PLLP, USP43, PPIAL4A, SCRIB, ETV4, SPSB4, BOD1, TMEM47, SLC35D3, KCNMA1, CUBN, S100P, RAB42, TBKBP1, HSPA4, NWD2, SGCD, PLA2G10, CDH7, TEX14, FAM124A, ATOH8, LRRC46, PANX1, ZPR1, STC2, FHOD1, TMEM86A, KCNIP2, MRPL10, ANKDD1A, KCNK2, PPM1J, AQP11, GHR, CACNA2D3, CPNE9, TMEM132B, NUAK2, ADAP1, SMIM3, SLC13A4, AURKC, PLCXD2, PDCD2, SPRR1B, MEF2D, PLTP, CYP3A4, BEX5, NKD1, GLI4, TLN2, MMP9, SYT15, NME1-NME2, SLITRK5, RASGEF1C, PELI3, ALG1L2, RPRM, ZNF280A, CAPNS2, CLIC2, ZFP69B, NPC1L1, RAB3C, LANCL3, ATP1A3, HLA-DOB, GPR37L1, DRC3, SH3PXD2B, RAB6C, TNFSF4, ADAM11, ZNF662, DNAH6, AXDND1, PPIP5K2, PIK3AP1, HRH4, CCDC85C, INTS13, ZNF454, POLR3G, TMED8, INPP5J, SLC26A4, HRC, UGT2B15, FOXD4L4, METRN, PRDM16, ZNF512B, MATK, WT1, SULT4A1, PLCL1, LHX9, USP2, WSCD1, KCND1, ZIC3, SLC9A9, TLR6, KIF26A, DDX3Y, CDCA5, ZNF444, TRERF1, EPX, SAP25, TNS2, XRRA1, FAM133B, KHDRBS3, SMIM5, ZP3, SAA2-SAA4, PLPPR1, SNURF, EML6, BDH1, CHODL, CDC42SE2, EFCAB10, CFAP69, SSX2B, GPD1, TAFA5, LMOD1, ZKSCAN7, PCSK2, PPM1L, SBNO2, MYO15A, SH2D5, DTX4, SLC75A1, PRRT4, MBD6, NOX4, CDH24, FAM184B, TMPPE, ARHGEF16, GASK1A, BAHD1, DUSP2, FJX1, HTR3B, TACSTD2, PCDH20, CCND1, RPP25, SLC43A2, CCDC102A, RFNG, CYP1A1, GALNT13, DOK6, SMOX, POU4F1, SERHL2, PATE2, DLX3, TIGD2, TCAP, CNNM4, INPP5D, PCCA, TMEM171, UBALD1, DCAF5, ZNF488, DRC2, SERPINB2, MCRIP2, TCHH, HBEGF, CYB561D1, HTRA4, SLC45A3, AREG, MYC, JAKMIP1, TRAP1, AMER3, ACTC1, VMAC, SERTM1, SOX12, MAGEB10, ZNF408, PADI4, GSKIP, FBXO40, TBX1, ASIC3, SLC25A22, C11orf24, CHST2, ZNF484, NEFH, EGLN3, NEGR1, NOS2, ZNF559, ERAP1, NOTUM, AP3S1, KIF17, NFKB1, ST6GALNAC4, PLD6, CHST1, C16orf54, TMEM272, TMEM150A, LDB3, HOXB13, FOXD4, ZNF777, PLD5, CIITA, PABPC4L, UBE2J2, CHRNA5, CHCHD10, EHD3, SPINK6, FABP6, FPGT, RGS7, OPRK1, UCN, IMP4, CCKBR, ST3GAL4, LOC728743, KREMEN2, PROM2, DGKQ, GJA3, MINK1, ADAMTSL1, SERP1, CBFA2T3, COL11A2, ANKS1B, CCN6, RASGRF2, SERPINE1, H3C13, KCTD1, C14orf93, DNAH1, SIN3B, NRG3, SMAD1, RSPO2, KMO, AHDC1, PROK2, SLC25A28, EPHA6, PRSS35, PPRC1, TMEM145, MEF2C, MYL5, RAB39A, PPFIA2, P2RY1, POU2F3, CMPK2, PCOLCE, PTGFR, PLA2G2D, GLRX2, SLC6A12, SLC15A2, IL2RA, EFNA5, ADAMTS17, CHGA, DISC1, DNAAF3, NRG2, ABCA13, DUSP9, NELL2, CD36, CLEC4C, RPUSD1, ARMC10, CCL16, DACH2, EPHB3, DLX1, CEBPB, IQGAP2, RSPH14, LZTS1, CSRP3, VDR, SLC66A3, TXNL4A, SCG3, CDH4, EML3, PANX2, ADAM8, PDE10A, GSDMD, KCTD8, PDIA5, CCDC74B, ZSCAN5A, ZNF18, LAMC3, GREM1, KRTAP19-5, BBC3, PDE3A, TESC, SPOCK1, LAT2, CRMP1, CDR2L, PHF7, C1orf53, GAB2, SLC22A17, PACRGL, ZNF354A, PILRA, PRKAG2, SLC25A34, YRDC, AMDHD2, TRAM1L1, STXBP5L, MTARC1, EGF, CERS1, FILIP1L, RNF103-CHMP3, TBC1D3, IGFL4, S100A7, ODAD3, FOSB, FBXO33, TRMT2A, ANG, LIX1, FER, CTSO, SCN1B, PLIN1, ZNF169, CYP27B1, DAGLA, FAM151B, CACNA1H, ID1, IFNK, MEIS1, ITGB4, NUGGC, COG8, LAT, TRIM62, CHL1, ANO5, HHIP, SRM, CCDC85A, C11orf68, SEMA6C, CNTN1, USP9Y, TIPARP, FAM120C, H3C3, CLEC18B, KCNQ2, TRIM6, GJD4, CD3G, PDE4A, PLXNC1, HSPA9, BRSK1, CALR3, PREX2, B3GAT2, TSHZ2, PPL, PRR16, ZNF550, S100A9, ZFYVE28, PAPOLB, BAGE, LATS1, BCHE, PPP1R16B, SLC16A6, RSPH10B, LYPD5, HAVCR2, IGDCC3, SYT10, TTC7B, SLC7A9, SLC4A7, SLC43A1, PELI2, NFIL3, ENPP6, CSDC2, HSPH1, NR4A3, POLDIP2, DIRAS1, SCGB1D2, AKAP3, ABCB5, RSAD1, TSPAN1, PWWP3B, CAPN12, TARS3, AMIGO3, FNDC1, RARA, LIN28B, NECTIN1, ARHGAP20, DGKB, MAP1A, CALHM1, EEPD1, NAPRT, PHF21B, KLHL29, SYT1, SHC4, CNIH3, SRRM4, SELENOM, CTAGE1, HDAC10, S100A2, ADAMTSL5, PLA2G4C, MYO1E, RGPD6, CLDN18, RUMY4, KCNJ14, ITGAL, RAB40AL, LPAR3, SLC13A3, NKX2-2, P2RY11, KCNN2, PRMT9, HSPE1, HSPA1B, G6PC1, AKR1B15, GSTM1, SPX, HMBOX1, EPB41L4A, NFKBIZ, RPS4Y1, ACAP3, ROBO2, ETV3, COL9A2, B3GNT7, ANO8, N4BP3, ACTL8, TRPV2, CTRL, VWA2, NGRN, PTCH2, C2orf81, NPAS1, BOP1, CCDC112, DUSP28, CARM1, CACNA2D1, E4F1, PPIAL4D, HSPA1L, SRXN1, HCN3, CDNF, NHERF2, TMEM191C, DNAH12, TDRD1, CCDC71L, TNFSF9, PURA, ZNF835, CARS2, ZFR2, PADI2, KLLN, S100A6, SHISAL2B, ZNF365, COTL1, PPP3CC, TP53AIP1, CPEB3, ESRRG, PTPRB, PLCB3, C1orf162, TSEN15, PITPNM1, CCDC17, HOMER3, DCP1B, ABTB2, CSK, SEC31B, CLEC4E, RAB37, MAP2K5, C11orf96, ASPN, BIN1, TXK, MNT, IL1A, TMC5, ZIC1, KLHL41, ZFP2, GALNT18, RGS16, FBXO32, RASL10A, LY6G6D, ANKK1, FOS, IL17RC, CNTNAP1, NECTIN4, INCA1, IL12RB2, ITGAM, COL7A1, VN1R2, SYPL2, PISD, RPH3AL, BSN, HBQ1, XYLT1, BCAT1, GDA, SLC12A8, NSUN2, KIF26B, ATP6V1E2, RFX1, ANKRD13B, GSTM2, GABRD, DHX37, ACOT11, MAPKAPK3, FGL2, OSBPL10, ADRB2, TMEM121B, PLAC8L1, ARHGEF19, CXCL5, JTB, ADCY9, C20orf203, LRAT, MT3, HERPUD1, KLHL31, BRME1, ADORA2A, FOXN4, OLIG2, PCDH11Y, KLF5, BNIPL, KRT6B, B3GAT1, SLCO2A1, HOMER2, VSNL1, FLVCR2, CHDH, ERN1, IFRD2, NRG1, MED26, IRGM, EPHA3, MBLAC2, NPAS3, TNR, CALCB, OTUD6A, FADS3, PALD1, GSAP, MED25, UBE2QL1, ITPKA, ADA2, SLC7A6OS, ABCD2, WDR17, MSRA, YY1, KCNH2, NPM3, CD101, FRS3, TRIM72, HNF4G, GDF6, MAPK8IP1, SLC5A2, C9orf43, SPAG8, KRTAP19-1, CNTD1, RNF19B, GPER1, GPX2, HK2, PLA2G4A, OTX1, AEN, KLF7, PGBD3, DDC, SDF2L1, SLC38A3, ENTREP2, ZBED2, CRIPTO3, B4GALT7, FAM86B2, CXCL3, FAM131C, MGLL, AOC3, FABP2, RORB, GRB14, RCN3, PNPLA5, XBP1, SLC39A14, KRT16, BOD1L2, ZNF670, GLB1L, KRABD1, GNRH1, ARSG, NOVA1, PPARGC1A, PITPNM3, EPPIN, TLL1, LRFN4, GCNA, MCAT, EPPK1, BRSK2, ADM2, QRICH2, PLCXD3, REEP4, KCNQ5, OR11A1, TM4SF1, SLITRK3, STMN4, MRPS30, LHX6, DYNLL2, ETF1, SLC1A3, NKAIN1, ZFAT, PACRG, ERF, DLGAP1, COL1A1, PTGER2, ZC3H12B, SNCG, ZNF236, PRAME, NPPC, FOXI3, GALNT5, SIX1, TOX, SLC24A4, UTS2B, C19orf38, ICAM3, SYNGAP1, ZNF827, AIPL1, FGFR3, TNFSF12-TNFSF13, SP140L, ALOX12B, ENO3, NDRG1, DYNAP, HOATZ, DNAJC2, HOXC8, SENP3, FOXD2, GLS2, B4GALNT3, GABRA5, STARD13, EMP1, PTAFR, TTPA, VSTM2B, CITED1, PITPNM2, MEST, SLC67A1, STEAP4, TLL2, DIRAS3, PPP1R2B, SYDE2, HCAR1, ZNF414, MCIDAS, ABCC2, PLGLB1, TVP23A, ZNF589, SPANXN5, ISM1, PCDH10, STAR, PCDH15, TRIM39-RPP21, NPAP1, IL24, ST8SIA4, BDNF, TUBA8, DENND3, OSBP2, C8orf58, ADGRA2, PAGE4, LUZP2, ADRA2C, APBA2, KLF16, GPR87, SLC6A15, THBS2, PUSL1, PFAS, SPNS2, INHBE, B3GNT3, DOK3, TAL2, ALDH8A1, LRRC7, SLC24A2, DGKZ, IL15RA, NKPD1, B3GNT4, WNT5A, DNAAF2, C1QL4, ABCA9, REP15, PI3, ANKLE1, NANOGNB, CCDC107, PTPN23, GIP, SLC52A1, PALM2AKAP2, IGFL3, GFER, RASL11A, ZNF626, CLEC2D, LDLRAD3, INHBB, GLB1L3, KLHL36, RAPGEFL1, CACNA1C, CPLANE2, LY6G5B, AMZ1, RTEL1, RASGRP4, AFAP1, SYT3, CXXC5, TTL, CCDC106, PRDM12, NDST3, CYRIB, CARMIL2, RPS6KA4, GLI1, SH2D3C, CLN6, SEMA7A, LMF1, FUT9, L3HYPDH, ARC, PHACTR1, HYAL4, GPR135, DAPP1, FEZF1, TSNARE1, IFI44L, LRCH4, ABHD17A, ARHGEF11, PALM3, BARX2, EARS2, TPPP, GALNT14, JPH1, EPHB1, NEFM, ZNF789, SPTBN4, SLC25A48, NOX5, ADPRHL1, SESN3, SH3TC2, PPP1R14A, SH3RF2, RHBDL1, FBF1, HSPA1A, CHST11, GPR4, CSRNP1, ZIC5, ZNF543, FST, FGB, SPAG4, MYH3, C3orf80, ASPHD2, RCOR2, AQP4, EPHA5, PAK5, PDX1, GPR176, CC2D2B, BTNL9, EVA1C, DOHH, PDCD2L, MAP3K6, GPRIN3, LEAP2, ALX4, RBM44, ZNF219, TGFBI, GPRIN1, HESX1, LTK, ALDH1L2, ARHGAP22, UNC79, PER1, EIF4EBP3, CELF4, KLHL17, LRFN3, CNGA1, CACNB4, SNX29, ADAM33, VSIG1, SOX8, CLEC17A, RBM15, ENPEP, LRP5, SPNS1, ERN2, SLC24A3, CASKIN1, CLMP, ZNF763, MILR1, LIN7A, ZNF496, NAGS, KCNQ4, PCDHGA11, MC2R, MDGA2, MAP1S, CACNA2D2, SLC14A1, IGSF9B, RSAD2, AGR2, XKR5, PITPNC1, KLB, NKD2, GCC1, LRP1, FAM168A, PKP3, LHFPL5, NOL4, H2AC14, STAG3, NKX3-2, PWWP2B, RHOXF1, ATP23, TLR5, SERPINB7, TEDC1, TRIM47, TERT, EPGN, STEAP1, ANKRD30BL, MICOS10-NBL1, KRT6C, CUX2, TSPAN5, PDZK1IP1, LTB4R, PHF20L1, REEP6, CCDC85B, PRR7, EIF1AY, C6orf163, C2, PHOSPHO2, SV2B, ZBBX, SLC2A4, PTGER3, MNX1, RRS1, CFAP184, SLC8A1, ASZ1, HAGHL, CD44, PDSS1, MORN1, EDNRB, CCND2, ARL10, FBXL16, TMEM229A, PGR, CLMN, RADIL, FAM171A2, JAG2, ST3GAL6, ALPP, SIDT1, BEGAIN, TDRD6, LGI2, PDZRN3, QDPR, PYCR1, CHSY3, FOSL1, NAP1L3, KCNK6, PKMYT1, ITGB1BP2, LRRN1, MAST1, PRLR, RAB26, NAP1L2, C5orf63, ADISSP, KRTAP21-2, ATAD3A, KCNB2, NUPR1, FBXL19, CCM2, SLC7A5, TTBK2, KLRG2, GOLGA8F, AICDA, NDNF, RHPN1, CDCA4, TNFRSF11A, WNK4, NAGPA, FAM81A, MEX3A, LILRB1, THEM6, MED15, TMEM100, GPR83, CAMKK2, PTPRZ1, NEXMIF, EDNRA, DUSP7, SLC36A1, ARSF

Column: 12864_2018_4810_MOESM5_ESM.xlsx-Iso3_Up_Down-Unnamed_59
Genes (1105): ZNF878, FHAD1, DAAM2, ZNF600, SPTSSB, TBC1D3, GRHL3, HVCN1, NRK, MAP7D2, P2RX4, SAMD9, TMBIM1, MLANA, PLAAT2, TIRAP, LUM, PTPN20, MAP6, LPL, BEND5, MAMSTR, R3HDML, TP73, AMPD3, TMC1, GJC3, NGF, ZNF90, ZNF98, CLIP3, NUTM2D, ABHD1, SRGAP2B, PORCN, TCEAL2, ACTBL2, UTY, CXCL1, C10orf67, ZBTB46, PKDCC, MAGIX, LPAR6, PTPN6, RNF180, ZNF688, RPTOR, PAOX, PLEK2, RNF122, DENND6B, ENPP5, LRRK2, USP20, HIF3A, MAOB, PTPRE, DMRT1, ETFBKMT, SLFN12L, ITGA3, DGKA, DNAAF4, MICAL2, ZNF560, SLC25A52, IGFBP4, ZNF658, CRTAC1, ADCY7, NSUN7, ACER1, KLRK1, VWA1, DDX60L, ASB9, CHST8, BMPER, SCUBE3, COLQ, PSMD5, ACACB, CACNB1, SNTG2, CCDC180, PPP1R3C, ISG20, ARL14, NOTCH4, ZNF506, UBTD1, EXD3, CD1D, ACSS2, FAM162B, ZNF595, IGFBP7, PRR27, SOX6, PLPP2, RBP4, CCDC89, MC5R, PLIN2, PARP9, AGER, HYDIN, IRF4, PLEKHB1, PDGFRA, TUBB3, EPS8L2, ITGAX, EVA1A, GPR19, AGFG2, PRR15, RNF32, SOX3, KRT80, DLG4, TPRG1, FOXB1, NOL4L, TGFB3, ACTRT3, CEL, EPSTI1, SHANK2, GRIP2, LY6G6C, CCDC73, NTRK3, NLRC3, SLC5A5, OXTR, KRTCAP3, PPEF2, G6PC2, CH25H, NINL, PLCB2, ACE, JAM2, FBLL1, SBK1, PEAK3, CYP1A2, FRG2B, PDZD4, OAS3, AKR1C1, ESRP1, TMEM169, ZBTB20, FAM86B1, ZNF354C, CCDC92, ZNF385C, STON1-GTF2A1L, HAND2, AMY1A, CCNI2, ZNF701, DNAI7, FERMT1, S1PR5, ANKRD13D, SLC30A10, TM4SF20, ABLIM2, DAPL1, C1RL, IFIT2, HSD11B2, TAS2R20, EFCAB13, PRICKLE2, REC8, CRISPLD2, MYLK4, PRR4, PAK3, RAB39B, EDN1, LRCH3, UNC93B1, KIAA1755, LNX1, ACADS, DCDC1, MOB3C, RABEP2, CD74, SYCE2, ZSWIM5, DYNLRB2, CLDN7, PUDP, RAMP1, STAP2, TMEM92, PDE6B, KIF13B, FAAH2, KDF1, TRAF1, ATP8A2, TBC1D10A, NR4A1, H2AC1, SHD, CTSF, CTSZ, MELTF, IDNK, FHIP1A, CRB3, PSMB8, C5, ZNF91, SPSB2, ZNF718, PIEZO2, IGSF9, ZDHHC12, CEACAM19, APOBEC3B, TCEAL7, PDE7B, ZNF525, EXD1, WNT4, TMEM42, SLC2A3, SCARA3, CDHR1, ADAP2, RTN2, ADAMTSL3, ZNF470, LEKR1, TWIST2, DNAJC25-GNG10, CAPN5, ST6GAL2, CASKIN2, ADAMTS15, DNER, NPFF, ZNF341, RAB43, PLEC, RBAK-RBAKDN, MMP2, NT5E, GPR39, LMO1, ZNF860, NOTCH1, ZNF653, ILDR2, VAMP8, ABCA7, TCN2, C2CD4A, NTS, PIWIL2, AZGP1, SLIT3, PRSS8, TMEM45B, CFI, INS-IGF2, PIK3IP1, PAX7, LEP, TTLL3, FOLR1, CORO6, ANK1, CYS1, TMCO4, MYPN, DCHS1, PLCD1, SIPA1, WDR72, PPAN, KRT19, SPAG17, SFRP4, NEIL1, CFAP57, MTCL3, ZDHHC1, GSN, KIF24, TIGD7, PLXND1, ZNF433, C6orf141, SSH3, PRRT1, PGBDF, SBSPON, FREM1, PRICKLE4, MVB12B, VEGFC, MLH3, GSC, ZNF208, FBXL8, HEXIM2, PCSK9, NCCRP1, SLC2A10, AKR1C2, AKNA, ZNF862, CFAP221, B4GALNT4, PCDHGB5, RAB33A, NIPSNAP3B, ZNF214, CCDC170, PYGO1, RGS3, IGFBP3, IER5L, ZNF816, GPNMB, NRTN, FLNC, NKX2-3, STX1A, TRIM55, ZNF441, ARHGAP23, GCNT2, RTN1, CAMK2N2, COL6A2, ADAM19, SAMD10, ZFP28, RASSF9, CRLF1, STAT6, PDE1B, DGAT2, CCL2, SCEL, ASB4, TGFB1I1, TMEM63C, SYCE3, EHD2, ADAMTS13, GDPD3, SERINC2, RDH16, CDH6, DSG1, CLSTN2, ZNF528, ICOSLG, RIBC2, CTXN1, FSTL3, SLPI, VIPR2, MKX, CTNND2, SORCS1, C22orf23, DPYSL4, MAPK15, STYK1, RILP, HNMT, MYOM3, ZNF681, ACP3, TNFAIP2, SEMA6B, POU2F2, PCDH1, RAD9B, LGALS1, KIAA1958, ATP2A3, BAIAP3, SFRP2, MINAR1, PNPLA4, SYTL1, AGPAT2, ZFYVE27, CXCL17, TCEAL6, KRT1, CCNJL, SPARC, FAXDC2, KRABD2, ELSPBP1, PRR5L, RHBDF1, MSH5, C1R, ST8SIA6, HLF, SLFN5, MAPK8, C1QTNF3, FMO4, C21orf58, TPPP3, STRA6, RTL5, NRBP2, ZNF572, MAMDC4, THBS4, ZNF563, PALMD, IL18R1, ALDH2, ECHDC3, DNM1, ADGRG1, SACK1B, BCL3, ADAMTS18, RIMBP3B, LRRC34, SPATA33, ZFPM1, ACER2, ZNF836, CMKLR2, ZNF487, IRAK3, PPM1M, HTRA1, CD52, FCGBP, KCNE3, AP3B2, ATP6V1B1, ZC3H12A, PYROXD2, THEM5, COL25A1, KHDC1, LGALS7, TLR3, GSDMB, BAALC, TESMIN, FAM24B, CYP26B1, MAP4K2, CXCL8, MAGEE1, PLBD1, AGAP9, CD163L1, MMP19, CFAP90, CPTP, ORAI3, AFAP1L2, CSGALNACT1, RAB30, PLAAT3, TNFSF10, GARIN5A, CYP7B1, HFE, WNT11, GRIK4, C4B, SPACA5, CCDC110, AMT, RANBP3L, ARFRP1, MATN3, FITM2, FSTL4, ZNF135, MYCN, DPP7, USP51, LCE1C, TM7SF2, RAX, SYT16, CDK18, ZNF365, TRPM3, EPHB6, SYNGR4, DNAH7, RAMP2, PRSS3, ST6GALNAC2, PLEKHG6, AIRE, H2BC18, TFPI2, ZNF700, CXCL12, CABCOCO1, NEK10, RENBP, RFX2, VAMP5, APOD, AP1M2, FAM149A, SDR16C5, FUT6, RSPO3, ZNF20, LAMP3, CCDC57, PRDM14, FOXA2, CCDC87, GFRAL, TSPAN4, FGD3, SRRM5, ADRA1B, SLC44A3, GDF9, TBX4, USP35, PTN, MAT1A, FLG, HSD17B14, FXYD6, HOXB8, SEMA5B, OLFM1, OAZ3, TCP10L, LBX2, NTRK2, MRO, KRT7, N4BP2L1, SLC35C1, UPK3B, GRB7, IRF6, ZNF671, CSRP1, DECR1, PRPH, ZNF667, KBTBD4, CLMB, ABTB1, SOWAHB, SIGLEC8, B3GNT9, RIMS2, GK3, ZNF532, SHROOM2, OSMR, GPR85, FBXO15, CIMAP3, STAB1, TMEM184A, SHF, RAB27B, KLK7, CHRNE, CDC42BPG, NIPAL2, SNED1, DCUN1D3, TMEM200B, FLI1, ETNPPL, MSR1, ENTREP1, KIRREL1, FBN1, PLAU, SLFN12, CRYGD, ADRA1A, LMO2, RIBC1, KRT15, PRKN, PARP14, PCDHA10, SLC2A14, KPLCE, SPINT1, HLA-DQB2, ZNF185, HLA-DQA1, ANKRD1, RDH12, PLEKHG5, HTR3A, BMERB1, CLTRN, ROBO3, CNN1, RNASE1, TMEM200C, HLA-DQB1, CRABP2, TMEM217, ARMC3, GMIP, CFAP61, HACD4, ZNF93, PIP5K1B, CFAP299, GOLT1A, ANXA9, POLN, PRDM7, COXFA4L3, SYNGR3, ADAMTS2, RAB19, CPXM1, CENPI, SLC9A2, PRAC2, MTCP1, TEDDM1, ZCCHC18, CTF1, LIPH, TMEM37, CCK, LMO7, TIGD4, SHISAL1, PF4V1, F8A2, SPINK5, EBF1, MEIS3, GSDMA, PCDHB2, C14orf39, EFCAB5, AK7, CHGB, KCTD19, ZNF497, CLIP2, FRMPD2, MPL, SHC3, ABCA10, NXPH2, WASHC1, NLRC5, CELF5, TFDP3, WDR97, B3GALT4, TBXAS1, RBM24, ANTKMT, THBD, COL26A1, SLC35D2, EFEMP1, CCDC39, BMP3, FCHSD1, DDX60, MEFV, ANXA1, COL5A1, CRY2, ADARB2, ZNF502, CERKL, NAT2, TSTD1, VAX1, FBLN7, LARGE2, CNTNAP3B, APLF, DLK2, ERAS, RYR1, CLIC5, PBX4, JAK3, OLFM2, ANKRD40CL, THAP8, FER1L5, NEU3, CNTFR, SOX18, CCNO, CYP8B1, TMEM178A, NPY, GLYATL2, RASAL1, ATOH7, STX11, WIPI1, GPR173, CORIN, USP54, HCST, TP53INP2, MROH8, NLRP3, NIPAL1, CFAP95, DYRK1B, NAAA, APBA1, SHC2, ZNF25, ZMYND10, NR5A2, SHISA4, FRG2C, TMSB15A, MYLK, KDR, ZNF160, DDX25, FAM156A, PCDHAC2, ZNF468, ADCY2, HLA-DPB1, YBX2, MAP2, IL12A, RASSF4, PHYHIPL, CYRIA, CR1L, CYBB, OASL, CFAP53, OLIG1, VIPR1, GPRASP1, NEK11, CRIP1, DNASE1L2, RBP7, PPP1R3F, HIGD2B, PRAF2, DND1, TMEM134, LCE2C, BBLN, HAAO, SFRP5, SFTPB, HSF2BP, LY96, APOL6, SIRPB1, RBP1, ZNF677, ARMCX4, STX1B, NOS3, BEAN1, SLC9B1, CIART, TNC, IGFL2, KSR2, CD70, VAX2, CFAP251, PCSK1, GPHA2, C4A, ARHGAP24, PLA2G7, SLC16A4, BOLA2B, OLFML2B, ZNF774, PSMB9, ZNF396, SYNDIG1, KRTDAP, FAM110C, AGBL2, CASP4, NOXA1, RBKS, HLA-DRA, PJVK, HMCN1, TCEAL3, TLX3, IGSF10, NANOS3, IKBKE, PHYHD1, NRGN, UNC5CL, MPZL3, TXNRD3, ABCB4, ITGA9, CRYAB, PGM5, ARHGDIG, CD99, HYAL3, HCN2, KRT2, PMFBP1, TRPM8, WNK2, CASTOR2, PPFIA3, F8A3, ZNF28, C8orf34, TMEM176B, ISLR2, PTGS2, SLC16A12, NOS1AP, TMEM140, LY6K, DRC12, PDZK1, CDSN, SDR42E1, C19orf81, ADAMTS16, MYZAP, SNAI2, FXYD6-FXYD2, IGSF11, PRSS53, ASMT, DAPK2, PKP1, PCK1, ADGRF5, CDA, TRIM38, PROCA1, CALHM2, SPTLC3, ANKRD37, RHBDL3, SERPINF1, CDCP1, SCN8A, ECEL1, WFDC2, GBGT1, HMSD, ZNF808, NOL3, RGS5, SLC16A13, GAL3ST4, PARVB, ADHFE1, FGD1, SPMIP8, MAP3K14, CYP2S1, TBXT, CPT1C, FGF11, LY6D, UNC13A, PHOSPHO2-KLHL23, COL27A1, PACSIN1, OVOL2, MACROD2, MYD88, LIF, GAB3, MMP24, ANKRD23, KCNE4, SMTNL2, LIAT1, ADORA1, CDH3, TENM4, KBTBD12, BARHL2, TRPM4, NRG4, NUP62CL, TRPM6, PLEKHF1, SLURP1, PRRT2, RNF207, BRICD5, NR2E1, PCSK4, SYDE1, TRIM56, NHLRC4, DKKL1, ZNF880, KCNRG, CPA4, TOP6BL, ST6GALNAC1, NBPF9, ACCS, STK32C, ZFP37, POU2AF1, SYTL4, LHX1, DMRT2, ZC2HC1C, SP100, ZNF253, ADGRF4, C11orf52, C3orf70, MST1R, HPD, H2AJ, ARHGEF5, IMPG2, SULT1A1, PCDHA9, NTF3, EFCAB6, TEKT3, GPRC5A, IRF7, MMP15, ARHGEF15, ADAMTS8, POSTN, SDC4, WNT16, RRM2, CELSR3, MAP1LC3A, GADD45G, PVALB, ZNF83, SLIT1, MEI1, SERPINB4, DORIP1, PPFIA4, HYAL1, TRPA1, GABRE, LCE5A, H2BC14, EMCN, C19orf73, GFI1, DENND2A, ADSS1, SIGLEC11, KRT222, ARMCX2, CCDC152, LOXL1, CDK2AP2, SCN3A, PALM2AKAP2, UPK1A, GRAMD1C, PGGHG, PLXNA4, TMEM266, BTBD19, ZNF141, ARHGEF35, ECM1, AREG, ITPRID1, PAPPA, CFAP70, PCDH19, CLDN16, PNKD, ITGA11, TMC6, NLRP8, DKK3, PALM, PNMT, TAF7L, CYP4F3, AKR1C3, GPR162, MGAT5B, HMX2, IL20RB, NHLRC1, TMEM8B, ADPRH, TSPAN9, DSC1, PCP4, IL22RA1, MNMIP1, SPSB1, CABP5, TMSB15B, NGEF, FN1, TTC21A, ECT2L, APOE, IFI6, LCE1D, SCARF2, SVEP1, DEFB1, ZNF611, ZNF486, RAB3A, NMNAT3, PODXL2, PCDHB16, ZNF844, SNX33, ADAMTS1, TTC39B, ZNF736, WFDC8, WDR24, SYT17, SPAG6, PTGR1, BARX1, C1S, TSPAN11, GGTLC2, WDR93, C20orf204, ACOT4, SLC4A8, CCDC146, PARP3, ZNF816-ZNF321P, KLF14, SCUBE2, C5orf46, BRINP2, RAB9B, ZNF439, DHRS9, IGFBP6, MYL9, CCDC40, CRAT, MICB, ADGRB2, TLCD4-RWDD3, LMTK1, CCNA1, MCMDC2, PGF, BAGE5, RSPH9, GPX3, SPATA4, ZNF726, WTIP, CARD9, GBX2

Column: 12864_2018_4810_MOESM3_ESM.xlsx-1N-Unnamed_44
Caption: Expression profiles of the CCHCR1-HEK29**3**  Table S3. Gene enrichment analysis of DEGs from the CCHCR1-HEK293 cell lines based on RNAseq. Cell line-specific gene enrichment analyses of DEGs (Additional file 2: Table S2) from the CCHCR1-overexpressing cell lines Iso1Non-risk (1 N), Iso1Risk (1R), Iso3Non-risk (3 N), and Iso3Risk (3R) when compared with wild type and vector controls. The gene enrichment analysis of DEGs that were shared by the four CCHCR1 cell lines (Intersection). Analyses were done using the KEGG pathway analysis (WebGestaltR and WebGestalt), and GO and cluster analyses from DAVID. Gene enrichment of Iso3Non-Risk DEGs in the mRNA surveillance pathway is shown (KEGG pathway figure and a list of genes). (XLSX 1183 kb)
Genes (437): SLC14A1, SLC13A4, ZSCAN5B, C1orf162, GPD1, ZNF628, EPN3, PVRIG, CHST1, PGPEP1L, CKMT2, KIF21B, GOLGA6L6, ATP2A1, NMUR1, RSPH1, KLK1, CCL7, TCIM, MGLL, PTPRB, TBC1D3H, TXK, ASIC3, CD101, SLC22A17, ILDR1, IGFL1, CASS4, ZNF414, PCDH8, LHX9, LAD1, NLGN3, LGALS4, LFNG, SLC12A8, ENPP3, BAGE, HTRA3, AXDND1, SPAG8, COL8A1, CILP2, FAM168A, SP6, KCTD16, MICALL2, LIPE, CACNA1F, FOSB, PENK, PTPRR, POU6F2, SERPING1, SLC7A7, PCYT1B, RIN3, C4orf36, IL1RN, DRC3, ZC3HAV1L, TLL1, C1orf116, TMEM88, H2AC14, ST8SIA2, DAGLA, SLC6A17, ADA2, GPR27, MTNR1A, ZNF630, ARL10, A4GALT, SVOP, TGM1, NUTM2A, C11orf96, HSFX2, ANXA8L1, SAMD3, PPP1R14D, BTNL8, CAPS2, GSAP, CRYBB2, KPRP, SSC4D, CD14, NRG2, ELF3, RASGEF1A, G0S2, WNT6, TGM2, TENM2, CCDC149, PABPC4L, TEX14, SP9, ATP1A3, CSDC2, CCL16, TBC1D3, SHISA8, GBP2, SOCS3, ADAM8, REEP6, SPRR2D, HAMP, KCNC1, DCHS2, IGSF9B, PRRX2, PNLIPRP3, GPR132, SULT4A1, PLXNC1, GNAO1, PER1, GRAMD2A, MIXL1, GABRA3, FAM131C, SPRR2B, NMNAT2, KRT6C, GNMT, GSTT2, PROK2, TTC23L, ELFN2, LDHAL6A, PPM1J, DAW1, IL33, RAB17, GLIS1, CLCNKA, BSN, KCNQ2, ARHGAP39, AREG, LRGUK, LRFN4, C19orf38, ZNF550, SCARF1, ZMAT4, SLC17A7, L1CAM, KRT31, KCNE1, SERPINB13, FAM171A2, DEF6, PTPRN, PDGFB, TRIM29, EGR2, RAC2, PAPPA2, SNURF, LRFN3, HEATR4, ABCA13, ZNF670, ZNF488, EFCAB10, TM6SF1, TACSTD2, IFI44L, OSBP2, POU2F3, C16orf89, DHX58, FOSL1, IGFBPL1, NPAS1, LRRTM2, RAET1L, DGKQ, MC4R, PLPP4, LDB2, DCDC1, RIN2, KRT75, C20orf203, TAMALIN, S100A7A, MMP14, TNFRSF11B, CFAP91, NMUR2, IL17D, TMPRSS3, GIP, CHRNB4, METTL27, IGFL4, PANX2, MEGF10, TNS2, PAK5, NFASC, DKK2, CFAP184, C1QL4, ROPN1L, ARTN, DKK1, GSTT1, SAA2-SAA4, HPDL, KRT12, CR1, EFHB, FAM25A, SEMA3F, ZBED2, PLGLB1, SH2D2A, MFNG, TRPV3, NOMO3, ARSF, BDH1, GPR176, CYP4F12, GREM1, RASIP1, DEFB4B, S100A3, ABCB9, GH1, ADAMTSL5, ZNF454, FIBIN, GPC2, STAG3, GJD4, SLC6A14, CABP7, PDE10A, SYNPO, TRPC5, MORN1, XKR5, SLITRK2, FAM180B, BRSK1, CIMIP5, NPPB, LOXL4, DOCK10, KCNB2, KHDC1L, BTNL9, HR, ANGPTL2, OVCH1, GPR135, GPR37L1, PCSK2, SMCO1, MYH3, PKD2L2, GFRA3, BEST1, IHH, ZSCAN5A, PAMR1, ZFP69B, ARMCX1, PROM2, AMHR2, LHFPL5, NUAK2, LEAP2, PAQR6, CDH24, CNTN1, CDH13, BDKRB2, PNPLA7, SPOCK2, UGT3A1, TRIM74, SAXO5, FRMPD1, CUBN, SYCP3, BRME1, OTUD7A, SERPINA10, CRACR2A, TRIM6-TRIM34, ETV4, VWA2, CITED4, SH3RF2, PLTP, ZNF99, NACAD, MMP13, TREM2, NPR3, TDRD1, SERPINB7, NRN1L, AQP11, C3, DRC2, PSG9, TMPRSS7, HAVCR2, SLC5A1, TP53AIP1, SPDYA, ACTG2, SCGB1D2, RHPN1, KCNQ4, NLRP11, NME1-NME2, PCDHGC4, SLC35D3, PACRG, NGFR, CYLC2, SPRR2A, PNPLA5, SLC15A3, SECTM1, GJB6, SMIM24, TAL1, HOMER3, G6PC1, TMEM171, AMER3, ERN1, GOLGA7B, TM4SF1, CARD16, CLRN1, GLI1, CTHRC1, SERHL2, FAM184B, CNTD1, CSMD2, CCDC17, LZTS1, CCDC183, DIRAS2, KLF2, ITGB3, FABP4, EHBP1L1, PSG4, IL5RA, IL18BP, MMP1, FABP3, ITIH4, PTGER3, PFN4, MST1, PSG5, EPGN, QRICH2, COL24A1, CAPNS2, CFAP46, SAP25, NPM2, KCNJ10, LRRC4B, TSNAXIP1, THBS2, TVP23A, FCGR2A, KRTAP19-5, COXFA4L2, SPDYE6, LENG9, TTPA, FOXD4, CLEC4C, MMP10, C7orf57, BEX5, SOWAHD, GFAP, EVC2, ANKRD7, DRC1, ADAM33, P2RY6, PLEKHA6, VSTM2B, SPINK7, RASGEF1C, CDH17, SERPINB2, MYH11, SERPINB3, FBXO43, FGF20, NECTIN4, PIP5KL1, CATSPER3, LHX6, NKX2-8, TNR, IFI44, CGAS, ABCC2, CXorf65, ROPN1B, BICDL1, BGLAP, RGS6, CLEC4E, PDIA2, SPP1, ADAP1, LRRK1, NCF2, ASZ1, ZNF442, CD274, ZBTB12

Column: 12864_2018_4810_MOESM3_ESM.xlsx-1N-Unnamed_46
Genes (596): WFDC12, R3HDML, SLCO2A1, ABCA2, TEX22, GRIK4, ZNF821, FRZB, SOX15, SOWAHB, MSH5, ACER1, DIRAS1, FREM1, AZGP1, B3GALT4, ATXN7L2, PPP1R42, SLC9B1, C5, ZNF844, CAMKV, RGCC, PRSS53, ATP6V1B1, ANXA8L1, CLMB, SLC4A8, SPATA2L, KDR, PIP5K1B, NR5A2, AGAP9, HCN2, MCF2L2, EFCAB13, ZNF98, ZFPM1, VAMP5, RSPH4A, WNT11, TIGD4, DOK3, RAB20, GFI1, TMEM178A, OLIG1, PLCB2, RASAL1, SPMIP8, HRC, CABCOCO1, TMEM63C, ZNF835, SCUBE2, HSD17B13, ABCA7, CUX2, MT3, PPP1R3C, ZNF677, GRIP2, IKBKE, LRRC73, EMID1, FBXL8, HBQ1, PRX, IL22RA1, DEFB1, SH2D5, HOXD4, ZCWPW1, KCNIP3, ADHFE1, EFNA3, CGREF1, ANKRD24, NOVA1, TPRG1, SYNGR4, KCNAB3, POLN, NHLH1, CFAP20DC, SCGB2B2, TFDP3, RDH12, USP35, IL20RB, TMEM37, CELSR3, PLLP, CCDC85A, TMC5, GGTLC2, TUBB3, NUDT8, H3C13, SPATA18, TCN2, LY6K, NECTIN1, TBXT, PLAAT2, GFPT2, DOC2A, ZNF808, NOXA1, LIN7A, KLRK1, CEL, PHLDB3, KLHL26, CLIC5, GSC, KIAA1755, SLC43A2, CRYM, PCDH1, TOX, CPED1, AIRE, NLRP8, FAM131B, ESR2, PCDH10, GAB3, DSG1, NKX2-3, PRIMA1, CBX7, CYSRT1, ACER2, ADM5, APBA1, IL12A, MAN1C1, STK32C, MYOM3, CASKIN1, GFRAL, ICOSLG, HAGHL, FRMPD2, ADAMTSL3, CABP5, TMEM102, PER3, TMEM176B, KCNK2, SH3RF3, WDR93, TRPM8, DCLK2, POF1B, PDZK1, RNASE1, AR, SLAMF6, SLC16A7, MGAT5B, GAB2, KSR2, HLA-DRA, WNT4, ATP6V1C2, SPACA5, MINAR1, MME, HSD11B2, ARHGEF35, IRF4, CDNF, MAOB, NPC1L1, SPNS2, IGDCC3, TBKBP1, GPHA2, ZNF467, SEMA6B, BMERB1, NOS3, NCCRP1, EDNRB, TMEM119, HRH1, KCNK5, PRPH, ST6GALNAC4, ACOT4, PPIAL4F, NKPD1, SHANK2, PACSIN1, GJB5, OPN3, CYP8B1, DND1, ST6GALNAC1, ALDH1L2, FOXB1, SCUBE3, PCDHA10, PIANP, SPTSSB, GPR65, UCN, ARC, ZBTB42, ZNF135, G6PC2, ALG1L2, CMPK2, DMRT2, COL26A1, ZDHHC1, XRRA1, SLC22A4, C8orf34, HYAL1, KRT7, CRYAB, ZNF439, IRAK3, LY96, CYP26A1, TRPM3, NAT2, RAB3A, CD70, SLC25A48, ERAS, ST8SIA6, RAX, FANK1, ZNF205, PCDH11X, SYNC, MST1R, FBLN7, SMIM5, LRRC69, SLC45A4, ADRB2, NAPRT, CXCL1, TTLL11, RAMP1, ZSCAN4, RLN1, CCNI2, LIX1, SULT1C4, PPP2R3B, LRRC4, PKP1, USP51, CSGALNACT1, AQP4, CFAP70, ZNF423, CD74, KCTD19, TTC21A, CCDC178, PNMT, CFAP65, ENHO, MCRIP2, DNLZ, TRAPPC14, CR2, PCDHA9, ZNF600, MYLK4, SLIT1, ZBTB7C, MAMSTR, ACVRL1, KCNH2, SYNDIG1, LY6G6C, CNTFR, HTR3A, LCE1D, ROBO2, C1S, SRRM5, SLC44A3, UNC93B1, B4GALNT4, ING2, STX1B, PAOX, RGS5, MACROD2, SHISAL1, LAT2, DNER, ADPRH, GABBR2, SYNPO2, GDF9, SNAPC2, AMY2B, CPNE7, CCDC39, PAQR9, ALX4, MNMIP1, IGSF9, CEP15, DMRTA2, CIITA, TMC6, CFAP221, RNF207, FAM43A, TRIM7, ZNF486, PRDM7, DDN, LRRC75B, CORIN, ACSM3, RAB39A, SNED1, CCDC87, FHIP1A, DAPK2, ACE, KLF15, ITGAX, AMDHD2, DNAJC25-GNG10, CACNA1A, GSTM2, PHACTR3, RANBP3L, C1orf210, DENND6B, GPR78, CCDC180, TM4SF20, AHDC1, ITGA11, HSF2BP, CYBB, MYL5, SPON1, ZNF816, BCL3, MC5R, TNNC1, EOMES, IL17RC, ZBTB46, MAPK15, SYT3, PDZD2, PRICKLE3, KPLCE, LCE1C, NTM, CCDC157, SORCS1, PSMB9, DUSP28, POU3F1, CELF5, CARD9, MAT1A, MAPK8IP1, UBTD1, PRR4, CD52, PDGFRA, IGFBP4, HSD17B6, ENO4, KLF7, KLF14, HYDIN, CERKL, TMEM253, FAM162B, FAM78A, NOTCH4, TLR3, NRBP2, LAYN, LPAR6, CFAP53, PGF, GARNL3, PCDH20, MAGEE1, KCNE3, IMPG2, ZNF385C, CYP4F3, ENTREP1, FOXN4, CHODL, CUZD1, FNDC1, CDHR1, ZNF501, ROBO3, C1QTNF3, SIGLEC8, ASB4, TNFRSF11A, EPSTI1, TMEM200B, LMTK1, MYPN, ANK1, CKLF, HES7, FAM167A, AFAP1, ADGRF5, PMFBP1, DDX25, SLC30A10, BARX1, CACNA2D2, TEDDM1, FRG2C, HACD4, YJEFN3, AGAP4, BOLA2B, B4GALNT1, NMNAT3, TAS2R20, PRRT1, COL27A1, FBXL16, ZNF296, GJC3, SLA2, GRINA, PIK3IP1, AGBL2, ATP2A3, PRSS8, RSPO3, LCE2C, METRNL, ADORA1, SNTG2, GASK1A, HSD17B14, MEFV, BGN, BAIAP3, ARHGAP24, SCEL, FOXD4L3, DUSP2, MRO, POU2F2, CLTRN, GALNT18, BTBD19, SYCE3, PCSK4, ADRA1B, PKDCC, ARHGDIB, BEAN1, SFRP5, PPEF2, THBS4, AQP6, RAB39B, PRR23C, CIART, TSPAN11, NPPC, ZKSCAN7, PJVK, PRR7, CHSY3, PRKCB, EDNRA, PRAC2, ADSS1, CTNND2, PALMD, MYZAP, STON1-GTF2A1L, RDH16, CCK, CCDC73, PPM1L, NANOS3, HEYL, TOR4A, SYCP2, CRIP1, RAB33A, NHLH2, MROH8, ADGRB2, SRPX, PDE6B, UVSSA, NKX2-2, LCE5A, AMT, UPK1A, HAAO, ST6GALNAC5, GCM1, WDR72, FA2H, ZMYND10, NR6A1, RPS4Y1, PAK3, RRM2, POSTN, C16orf95, TMEM86A, ZNF208, PGBDF, ADRA2A, IKZF3, TCP10L, HSPA1L, LMO2, GGACT, AMIGO1, PHYHIPL, RNF180, ZNF653, PPP1R16A, PAGE4, OLFML2B, RGS17, DNAAF4, SOX18, FAM20A, DNAI7, LTBP2, RBP4, TUBA8, FGF11, GAL3ST4, KIAA1958, PEAK3, NOS1AP, FSIP1, ARHGDIG, BAGE5, PPFIA4, CCDC9B, ZNF354C, PCDHB16, CFAP57, ADORA2A, SEMA5B, CHST2, ROM1, FER1L5, NPAS3, ICAM1, GLYATL2, CXCL17, HCST, ADRB1, GSDMA, PDE1B, MEIG1, FOXD3, LRP1, ADAMTSL1, NEB, PLEKHG6, CRB3, ITPRID1, VPS37D, NKX3-2, P2RX5, PRICKLE4, NHLRC4, THEM5, PCSK9, SEC14L5, TRIM47, DENND3

Column: 12864_2018_4810_MOESM3_ESM.xlsx-1R-Unnamed_45
Genes (177): TMEM31, FBXL22, GAL3ST1, CALCRL, NKAIN1, SERPING1, ERN1, SLC22A17, H1-6, BEX5, H4C9, SERPINB7, FUT9, LIME1, MYH11, SLC6A16, EFCAB10, RIN2, TNR, BEGAIN, FAM25A, SPRR2F, TRIM29, SLC14A1, NECTIN4, A4GALT, DCAF8L1, RGS4, ACOT11, KCTD16, TTLL13, UTS2, SPX, G0S2, IL40, TMED8, ABCB9, ARHGAP4, KRT13, S100A7A, ACTG2, TYRP1, BDKRB2, LCE6A, CRYBB2, KPRP, PLXNC1, MMP14, PPP1R14D, ATP2A1, ZNF414, HAL, SMIM43, FAM171A2, PAK5, SMN1, MVP, KLK1, LRRC36, COL9A2, PRRX2, CSDC2, BRSK1, DAGLA, TMEM171, TNFSF9, ETV4, KRT77, SOCS3, FIBIN, ADAP1, ST3GAL4, SYT13, C11orf96, SLC12A3, ARSF, UTS2B, H2AC14, RAB3IL1, ADCY5, PSG4, ESYT3, EPN3, ABHD16B, IGSF1, SULT2B1, KLF1, KLK11, EHF, C2orf66, SKAP1, PADI3, B3GNT3, PPEF1, OR11A1, RELB, LCE2A, SPATA12, DRC3, RNF175, NCKAP1L, GDA, RARRES1, PTGER3, FTCDNL1, TRIM6-TRIM34, TEX19, NECAB1, SLC9A9, NME1-NME2, TMEM47, FCRL1, PF4, TVP23A, ATP4A, SPRY3, ESRRB, NMUR1, HTR2A, DEF6, RET, RNASE7, GLYATL1, PROM2, ZNF630, GPR143, ATP6V1E2, SERHL2, PTPRB, ILDR1, GFRA2, REEP6, ITLN1, GNAO1, GPC2, RORB, BRME1, SLC13A4, KY, ITGB4, OSBPL5, THPO, RAET1L, PFN4, SPDYE6, FGF20, SELL, SEMA7A, TDO2, LGALS7B, CCDC81, SERPINA12, ZBBX, SLC16A6, GDF15, COL13A1, PDX1, SOWAHD, KCNQ2, DGKQ, ZBTB12, GFRA3, LFNG, CCDC62, NLRP14, TM6SF1, IL33, LGALS4, GRAMD1B, CNTN1, C4orf36, ITPKA, KCNMA1, ODAD3, SDCBP2, MGLL, BIN1
